Paper: PMC6068099
Source: Rummagene, which extracts columns of genes from supplementary tables. Genes are given as human symbols even where the study used another organism, and not in the table's order.

Column: 41423_2018_Article_84.nxml--Unnamed_0
Caption: studies suggest that TLRs may directly regulate cell metabolism, affecting tumor behaviors and functions (**Table 2**)  TLR-mediated metabolic reprogramming in different types of cellsTLR1TLR2TLR3TLR4TLR7TLR8TLR9
Genes (7): TLR1, TLR2, TLR3, TLR4, TLR7, TLR8, TLR9
